Paper: PMC11306353
Gene lists read by software from the paper's tables and supplementary files (Rummagene). Names were converted to human gene symbols, whatever the organism studied; row order is not kept.

Column: 41467_2024_51029_MOESM8_ESM.xlsx-Fig_4b-Time
Genes (11): ACKR2 ARHGEF15 ATP5PF C5 C6 CLIC1 F5 GPANK1 HMX1 MAB21L3 TWF1

Column: 41467_2024_51029_MOESM8_ESM.xlsx-Supplementary_Fig_3a-Time_s
Genes (16): ACKR2 ARHGEF15 ATP5PF C12orf57 C5 C6 C9 CENPX CLIC1 ENPP3 F10 F5 F9 GPANK1 MAB21L3 TWF1
